Paper: PMC6015882
Gene lists read by software from the paper's tables and supplementary files (Rummagene). Names were converted to human gene symbols, whatever the organism studied; row order is not kept.

Column: fmicb-09-01129.nxml--Gene_product
Caption: Table **1**  Sequences of oligonucleotide primers used for PRRs signaling pathway genes mRNA levels analysisGADPHTLR2TLR4TLR9NOD1NOD2
Genes (5): NOD1, TLR9, NOD2, TLR4, TLR2
